Source: Rummagene, which extracts columns of genes from supplementary tables. Genes are given as human symbols even where the study used another organism, and not in the table's order.

Genes (89): CCNB2, ATF2, COL1A1, B2M, MAP3K1, MAP3K4, CCNE1, CCNB1, CCNA1, CDKN2A, EGFR, ETS2, BRAF, MAPK14, MAP2K5, SFN, NFATC4, HSPA5, NRAS, MAPK7, MAPK12, MAPKAPK2, DLK1, MYC, EGR1, CDC42, MEF2C, FOS, HSPB1, TP53, ACTB, HRAS, MAP3K3, MAPK3, RAF1, LAMTOR3, CDKN1B, KRAS, MAP2K7, ETS1, MAP2K6, CREB1, CDK4, MAPK1, HPRT1, MAP2K1, CREBBP, CDKN1C, MKNK1, MAPK9, CDKN2B, MAPK8IP2, MAP4K1, ELK1, PAK1, MST1, GAPDH, CCND3, MAP2K4, MAP3K2, KSR1, CDK2, CDKN2C, MAPK10, MAPKAPK3, CCNA2, RB1, MAP2K2, CDK6, ARAF, MAPK11, CDKN2D, MAPK8, E2F1, MAX, MAP2K3, RAC1, MOS, JUN, PRDX6, SMAD4, RPL13A, CDKN1A, CCND1, MAPK6, CHUK, MAPK13, CCND2, GRB2
Column: pone.0174153.s002.xls-Table_A-Unnamed_3; pone.0174153.s002.xls-Table_B-Symbol; pone.0174153.s002.xls-Table_C-Symbol; pone.0174153.s002.xls-Table_F-Symbol; pone.0174153.s002.xls-Table_G-Unnamed_0; and 3 more
Caption: lines treated with or without sorafenib (Fig 2, S1 Fig and Tables A-G in **S1 File**)  Results of human MAPK signaling targets PCR array in this study.Table A. List of analyzed genes.Table B. Gene expression profiles in 6 human hepatoma cells treated with sorafenib.Table C. Gene expression profiles in 6 human hepatoma cells treated without sorafenib.Table D. List of housekeeping genes.Table E. Overview of the PCR Array Performance and quality control.Table F. Results of PCR arrays.Table G. Calculation.(XLS)  Click here for additional data file

Genes (5): GAPDH, ACTB, RPL13A, B2M, HPRT1
Column: pone.0174153.s002.xls-Table_D-Housekeeping_Gene_Symbol; pone.0174153.s002.xls-Table_D-Housekeeping_Gene_Symbol_1

Paper: PMC5360329
